Gene lists read by software from the paper's tables and supplementary files (Rummagene). Names were converted to human gene symbols, whatever the organism studied; row order is not kept.

Genes (1360): ALX3, MYBPH, ST6GALNAC5, SNRPE, ALPL, MROH7, LCE1E, TTC22, IFI16, CAPZB, KPNA6, NTMT2, SDHB, LMNA, IPO13, HMGCL, PLEKHG5, PPFIA4, TSACC, GIPC2, INTS7, ADGRL4, HSD11B1, INPP5B, AMPD1, CSF3R, ZZZ3, MAN1C1, NR1I3, SORT1, KCNJ10, TESK2, EXO5, GPX7, ALG14, MYCL, ATP2B4, USP33, MAPKAPK2, HCN3, ZCCHC17, CFHR4, WNT9A, TFB2M, PGLYRP4, CNST, SPRR1A, CACYBP, PRRC2C, PER3, AADACL3, GPR161, ABCD3, HS2ST1, PRKAA2, ZBTB8A, LRRC71, LCK, RLF, CCDC17, BPNT1, RABGGTB, DHRS3, NHLH2, NADK, JMJD4, GON4L, IARS2, MECR, ARHGAP30, PLPPR4, PUM1, LRP8, CENPL, LRRC8B, RERE, ZYG11A, TNNI1, CLSPN, PRAMEF1, STUM, CRYBG2, NUP133, GBP2, EXTL1, SPSB1, RORC, SUSD4, PADI6, NECTIN4, SNX27, PLCH2, MAST2, DESI2, HP1BP3, GGPS1, COX20, CD58, CROCC, CAMTA1, MIGA1, LAPTM5, DTL, CD1E, SZT2, CYP4X1, UTS2, UBXN11, TLCD4, IGSF3, TAS1R2, DISC1, OPRD1, AGO1, PRDM2, FMO1, CD1D, CACNA1S, PARK7, BRINP3, MMEL1, RWDD3, DMAP1, CFAP107, CAP1, LIX1L, ATP1A2, FCRL3, SYF2, MCOLN3, CLCA1, FH, TRIM62, PODN, SPATA21, IKBKE, NUDT17, HTR6, FNDC5, LAX1, DPH5, SLC25A24, KHDC4, ZBTB48, L1TD1, SMAP2, RGS8, ZNF670, AMY2B, NSUN4, DEGS1, RPA2, EPS8L3, MPZ, NDC1, HMCN1, OR6N2, OR10T2, NSL1, MDM4, TMEM39B, USH2A, PMF1, MLLT11, PKP1, C1orf174, LHX4, LRRC8C, URB2, MUL1, ERI3, AXDND1, DNAJC16, SYT2, NUP210L, STXBP3, PLA2G2C, OTUD7B, MTF2, S100A10, SLC60A1, DDAH1, ETV3, TIMM17A, PADI4, MYOC, LEPR, ADGRL2, ZMPSTE24, C1orf167, TEDDM1, KDM4A, INKA2, PACC1, ANKRD13C, MMACHC, FYB2, TBCE, GPBP1L1, STIL, ARHGAP29, COA7, NBPF3, RD3, ABCA4, ELAVL4, SAMD13, NBL1, AIRIM, NID1, SRARP, OR9H1, FAM163A, LCE1C, GBA1, C1QA, CRYZ, HMGCS2, RO60, PAX7, GNPAT, TNNT2, CEP85, ADGRB2, SELL, MRPL24, RPS6KA1, IL20, HIVEP3, ATP5IF1, SLC19A2, LCE2C, PRSS38, BATF3, FCRL6, TMEM234, PIK3C2B, CD55, PTGFR, CADM3, PHC2, SETDB1, SF3B4, RABIF, FCER1G, PTPRC, SYDE2, BCAR3, TMCO4, DR1, CNKSR1, PMVK, PRKAB2, MRPL9, LRRC39, VANGL2, INSL5, ACBD6, CD101, LEMD1, GNG5, UBR4, OR2B11, PHTF1, OLFML3, ADPRS, ATP1A4, CD244, SGIP1, HSPG2, FOXJ3, SLC71A1, SLAMF9, PDPN, TMEM201, GPR137B, CR1, MAN1A2, USP48, KDM5B, BTF3L4, GORAB, PBX1, KLHL21, KIAA0040, DAB1, CIMAP2, TAS1R3, UAP1, KCNK2, RGS18, SMG5, NHSL3, TNFRSF9, USP24, PRPF38A, FMN2, LRIF1, PADI3, SH2D1B, GBP1, CA14, DHDDS, EYA3, PKLR, AKIRIN1, CCDC181, LRRN2, OR2T6, SELP, PIK3CD, PLA2G2A, DMRTB1, EPHB2, VASH2, TAF12, ACP6, CNIH3, PEX19, STK40, ZBTB17, IVL, SRGAP2, SERINC2, CNN3, SLAMF6, FMO2, CHTOP, RIMS3, PPP1R8, C1orf146, SLC66A1, MORN1, KIF26B, CERS2, PDC, TRAF3IP3, SLC30A2, LYST, IFI6, PPIE, PDIK1L, LAD1, NBPF1, EIF2B3, PATJ, C1orf74, ADORA1, OMA1, ENAH, SCMH1, SELE, THEM5, C1orf198, PSMA5, GNL2, TATDN3, ZC3H11A, GARIN4, ODR4, SEMA6C, PTBP2, MAD2L2, POLR3C, TTC13, SYT6, TMCO1, LTAP1, KLHL12, SRSF4, C1orf116, SEC22B, CAMSAP2, AGTRAP, LRIG2, SPAG17, UTP25, DYNLT5, LRRC40, DUSP10, SLAMF7, SLC30A7, CCSAP, PLEKHM2, PROX1, DPT, THRAP3, VAMP3, SLC41A1, CHI3L1, MIER1, F13B, VAV3, SMPDL3B, FAM76A, CHD5, ZNF436, VANGL1, CASQ2, CELA3A, AKT3, UCHL5, MAB21L3, SASS6, MACF1, FCGR2A, RTCA, TDRD5, MRPS14, MPZL1, HEATR1, SLC35A3, BCAN, PAFAH2, MROH9, NGF, HCRTR1, TMCC2, KIFAP3, NENF, CAPN2, FCRL4, BCAS2, SOX13, FBLIM1, NTRK1, CGN, NRDC, TMCO2, MSH4, EPHA8, SPMIP3, UCK2, PPP1R12B, BRINP2, DPYD, PCP4L1, CFAP276, BNIPL, PLEKHO1, ZBTB40, VAMP4, VCAM1, GNG12, NLRP3, NCSTN, SVBP, GBP4, PDE4B, ARHGEF10L, ASB17, LIN28A, CACNA1E, KNCN, BTBD8, OSCP1, LURAP1, PEX14, NDUFS2, ALG6, ACOT7, DSTYK, CDCP2, DIO1, TAL1, EXO1, HENMT1, DCAF8, ZDHHC18, IGSF21, CR1L, TAGLN2, TADA1, HSPB7, CDA, PIP5K1A, PTPRU, TYW3, SPRR1B, SPATA46, ZSCAN20, STX12, TSEN15, HSD3B2, MAP3K6, PADI1, IL24, KLHDC7A, CAPN9, GBP5, DRAM2, SPEN, PTGER3, YY1AP1, ZNF697, DNAH14, SFPQ, OVGP1, RPRD2, EPHA10, NPR1, ASAP3, THEMIS2, ZNF326, MINDY1, FAF1, SLAMF1, CELA2B, AADACL4, MRPS21, HOOK1, MYBPHL, FNBP1L, YRDC, CMPK1, SLC39A1, TENT5C, SUCO, B3GALNT2, TMEM51, FAM89A, SLC26A9, PRDM16, ATP6V0B, PCNX2, SFT2D2, TNFRSF8, ARV1, REN, ERMAP, ELOA, LHX9, PANK4, CD5L, ZMYM6, PLD5, KIF21B, NUF2, DCST1, RIMKLA, PSMB4, GJA8, ATG4C, RHOC, CTSS, GPR61, THEM4, MT1HL1, IQGAP3, ZNF644, GREM2, NECAP2, YBX1, RPS6KC1, NTNG1, SYNC, SPRR4, RAB29, RGS21, XPR1, TXNDC12, GPATCH2, DNAJC11, CCN1, CEP170, EFCAB7, SNAP47, PHGDH, EFCAB14, ARHGEF11, GFI1, CRB1, CDK18, RAB3B, DEPDC1, PRPF3, ZNF683, PFDN2, AK5, PGLYRP3, PKN2, WASF2, CTNNBIP1, NRAS, CTSK, NMNAT2, TMEM81, RIT1, ORC1, GALNT2, TMEM222, SLAMF8, IRF6, PDE4DIP, AHDC1, MNDA, FABP3, SLC6A17, RGS13, GPN2, WLS, ACBD3, SLC22A15, NR5A2, FAM20B, KYAT3, TBX15, ZNF691, SKI, OR6F1, MUTYH, NAXE, PTPN22, ADORA3, ITGA10, CDCA8, SRGAP2B, LRRC7, GBP3, TOMM20, SZRD1, TLR5, CEP350, AHCTF1, CSMD2, TPRG1L, OR11L1, VPS13D, RSBN1, SYT11, SLC30A10, SSX2IP, CRNN, CYP4B1, RNF186, ADIPOR1, KIAA0319L, GNAI3, AGT, RHOU, GDAP2, TRMT1L, SPOCD1, PLA2G2D, FBXO42, DDI2, H3-3A, CTTNBP2NL, GJA5, ECE1, DEDD, CTBS, PROK1, C1orf105, ACADM, SOAT1, TM2D1, ECM1, TARS2, PPIH, CELA2A, LMX1A, EPRS1, TRIM63, KCNH1, NES, PPT1, RNPEP, CEPT1, CLSTN1, OLFML2B, CHD1L, PIGK, TRIM67, ZBTB37, TNFSF4, GBP6, CDKN2C, ATP13A2, GNG4, MGST3, C1orf21, FRRS1, BCL10, MEF2D, ZMYND12, SEMA4A, TMEM63A, S100A5, RAB4A, C4BPA, IL22RA1, CLIC4, RNASEL, YARS1, CLCA4, ERRFI1, PLXNA2, MAP7D1, PAPPA2, DHX9, TIPRL, CC2D1B, PEF1, CA6, ASH1L, OTUD3, PGBD5, TNFRSF1B, TRIM33, CFHR2, PRUNE1, LHX8, TGFB2, C1orf162, CD34, RAD54L, NPHS2, TTLL7, RPE65, EXTL2, DLGAP3, HNRNPR, MTARC2, YIPF1, CD53, AK2, C1orf141, STRIP1, NEK2, NMNAT1, TRIT1, TOR1AIP1, SLC25A44, IFI44, SPTA1, AP4B1, IPO9, SELENBP1, SLC35F3, ZNF678, ADAR, SV2A, XCL1, IL23R, RAP1GAP, ERO1B, MTR, KLHDC8A, RGS5, SCP2, MARK1, SRSF11, CR2, COPA, TMEM61, ALDH9A1, KCNK1, SEC16B, HECTD3, MTARC1, NASP, CIROZ, PRRX1, CTH, WDR3, RYR2, USF1, NUAK2, OR6Y1, TTC4, SLC45A3, CDC14A, HHAT, ABCB10, UBXN10, COQ8A, SDC3, FUBP1, CSRP1, CD48, FCRL1, FCRL2, KLF17, FNDC7, RER1, ADSS2, SPATA6, CFH, SLC44A3, TDRD10, SLC30A1, WDR64, KCND3, ATF3, KISS1, GPA33, CFAP57, HFM1, RBBP5, SF3A3, AGL, HSD3B1, FMO3, WARS2, SLC25A33, EPB41, ATP1A1, PSEN2, KPRP, TRAPPC3, DNAJC8, MFN2, DNM3, DARS2, SLC5A9, ACTN2, ARF1, ICMT, TUFT1, TMED5, NEK7, GTF2B, LUZP1, RNF2, B4GALT3, S100PBP, TCHHL1, SH2D5, GLMN, PGM1, TPR, GPATCH4, PLA2G2F, C1orf94, NCF2, YTHDF2, CFAP45, SDE2, EDN2, POGK, FPGT, FHAD1, PHACTR4, DCAF6, FMO5, AGMAT, WNT3A, CSDE1, METTL13, FASLG, CCDC27, SLC9C2, KHDRBS1, IFT25, DNALI1, CFHR5, ODF2L, TIE1, ANGEL2, TOR3A, CAMK1G, CCT3, CHRM3, REG4, ISG20L2, RPAP2, KIRREL1, ITLN2, TOR1AIP2, PITHD1, DNAJC6, NIPAL3, PRDX6, CHIT1, SLC2A1, RGS7, ZNF648, SPATA17, SYCP1, ZNF496, KMO, ZMYM4, OPN3, SDF4, SHE, AIDA, CCDC190, C8B, ADCY10, TMEM9, SLC9A1, PLEKHA6, PPM1J, P3H1, KANK4, ARID4B, MIIP, PI4KB, CDC42BPA, ASPM, FMO4, RPF1, C1orf185, DRAXIN, FCAMR, CTPS1, EMC1, DNAI3, BRDT, ESRRG, ITGB3BP, MRTO4, RAVER2, TGFBR3, SLC16A1, MACO1, ELK4, RCSD1, COL11A1, ETNK2, LAMTOR2, IL19, LPAR3, UBE4B, KIF1B, LMO4, ATXN7L2, EVI5, PYHIN1, GPR153, MKNK1, CD160, NUCKS1, SESN2, WDR47, NOTCH2, NOS1AP, SNIP1, ZNHIT6, ECHDC2, NAV1, DENND2C, RNF11, MIA3, FSAF1, MTOR, PRKACB, MEAF6, ELAPOR1, PRCC, KCNN3, NFIA, LGTN, CYB5R1, FAAH, CDC73, ATF6, SNAPIN, DDOST, RCC2, RBBP4, PLA2G2E, DISP1, VPS45, PFKFB2, RGSL1, CD2, AJAP1, MCOLN2, TBX19, SLC1A7, WNT2B, CDC42, LAMC1, DHCR24, CDC7, GOLPH3L, HJV, FCRL5, OLFM3, ATP1B1, ATP8B2, PRXL2B, EXOSC10, SWT1, BLZF1, HDAC1, AKR7A2, TSNAX, MAGI3, EEIG2, CFAP74, PAQR7, IFNLR1, SCYL3, LRRC47, OBSCN, LAMC2, PTPRF, TPM3, STPG1, TRIM11, IGSF9, MYSM1, H6PD, TEKT2, SLC35D1, DRC8, FIRRM, NOL9, EPHX1, TMEM183A, IRF2BP2, TP73, GCSAML, VTCN1, ABL2, TFAP2E, CIMAP3, HIPK1, ZNF695, DOCK7, UHMK1, FDPS, NPL, LMOD1, SLC2A7, AUNIP, PLPPR5, COG2, RRP15, RALGPS2, LRRC52, PRKCZ, RXRG, GPR37L1, PRAMEF12, ACTL8, NCMAP, RHBG, NEXN, MAP10, DPH2, ST6GALNAC3, TCEA3, CASZ1, CASP9, NFASC, KIF14, LDLRAD2, TEX35, DFFB, FCMR, ILDR2, GUCA2A, RABGAP1L, ETV3L, C1orf87, CD46, CD1C, CYP4A11, DNASE2B, CHRNB2, RCAN3, PM20D1, UBAP2L, DAP3, BTG2, MASP2, TRMT13, TAF1A, SMG7, MAEL, ESPN, VPS72, CD84, ZBTB41, RNF220, TMEM59, ASCL5, GSTM5, ARNT, MTHFR, TRIM45, CATSPERE, RNF207, AGBL4, CFAP126, SLC2A5, TSLIG1, EPS15, TAF5L, BROX, RGL1, GSTM3, PAQR6, LRRC38, F11R, SNX7, CAPN8, NTPCR, OR10R2, QSOX1, CREG1, ITPKB, PLA2G4A, TDRKH, EPHX4, NME7, AKNAD1, LAMTOR5, CHIA, PTPN14, FLVCR1, LBR, COL9A2, LIN9, APOA2, FGR, KCNC4, CELSR2, CSF1, PCSK9, OR6N1, NPHP4, ARHGEF19, RUNX3, TTF2, PLA2G5, SCCPDH, FHL3, MRPL37, HAO2, GNB1, SDCCAG8, RAB3GAP2, CDC20, NPPA, HORMAD1, SERPINC1, SLC45A1, SYPL2, AKR1A1, RASSF5, IBA57, CACHD1, CYP4A22, CASQ1, SMCP, SSR2, COL16A1, ZFP69, PSMB2, LGR6, HEYL, ADAM30, ERICH3, C1QB, COL24A1, LYPLAL1, SLFNL1, AGO3, FCRLA, UROD, LY9, DBT, PADI2, NDUFS5, RCOR3, FCRLB, PARP1, INAVA, IL12RB2, PPP2R5A, SH3GLB1, RNF115, CNIH4, KIAA1614, PLPP3, OR2C3, PIGR, NIBAN1, GPSM2, ARL8A, KDM1A, ACOT11, TRAF5, TARBP1, ATPAF1, RHBDL2, ENO1, C4BPB, SSU72, TP53BP2, KIF2C, RBM15, GRHL3, RASAL2, FMOD, PEX11B, COLGALT2, E2F2, DDR2, MFSD2A, MPC2, GPR157, IGSF8, F3, HPCAL4, LDLRAP1, ZNF362, WNT4, OR2L13, SELENON, EIF4G3, LPGAT1, TSPAN2, UBE2U, SLC16A4, LRRC42, WDR77, LGALS8, EDARADD, ASTN1, PTGFRN, TUT4, CATSPER4, SMYD3, ANKRD45, SMYD2, PALMD, ST7L, POGZ, CLCC1, SYT14, ZFYVE9, TNNI3K, RAP1A, HAX1, FBXO6, NUDC, MICOS10, UQCRH, CNTN2, NEGR1, F5, CRTC2, ARID1A, CAPZA1, GATAD2B, TNR, SH2D2A, DENND2D, GLIS1, PABPC4, ATP6V1G3, ENSA, GOLT1A, FAM78B, MEGF6, TARDBP, IL10, POU2F1, IFI44L, CCDC18, RRAGC, RSPO1, AHCYL1, WDTC1, LRRC8D, BSND, DDX59, PINK1, PTGS2, DIPK1A, COP1, FLG2, TNFSF18, INTS3, KCNQ4, PRDX1, CD247, SLC44A5, NKAIN1, SPATA1, CHI3L2, ZNF687, C1orf115, S100A7, LDLRAD1, FBXO28, ANKRD35, PEAR1, ZYG11B, GRIK3, RNF19B, CYP4Z1, HHIPL2, MYOM3, APCS, FCER1A, WDR26, KIF17, NFYC, SNRNP40, DISP3, CRCT1, ZNF684, ZNF124, GBP7, IL6R, KCNT2, STX6, CLCA2, GCLM, ROR1, TRIM58, CENPF, PARS2, NVL, SHC1, SH3BP5L, HES2, CYP2J2, SSBP3, ZFP69B, TMEM53, KCNAB2, C8A, IVNS1ABP, PTCH2, SERBP1, TNN, DNTTIP2, LAMB3, CEP104, NCDN, DNAI4, BMP8A, UBE2Q1, ZSWIM5, JAK1, CLCN6, EGLN1, OR6P1, LCE2A, MOV10, SIPA1L2, NT5C1A, AGO4, RC3H1, LRRIQ3, DMBX1, SIKE1, BCL9, ST3GAL3, PTAFR, DENND1B, EDEM3
Column: 1471-2164-15-319-S6.xlsx-Chr01-Unnamed_1
Caption: facilitate the search of eQTL results, 3 Excel files (Additional files 4, 5, and **6**)  Additional file 6Title: Data archive 3 - Summary of T-genes regulated by each eQTL on chromosome 1 from our SNP-based PLS analysis according to population. Description: This Excel file provides a table that summarized the T-genes regulated by each eQTL from our SNP-based PLS analysis by population. The table consists of 3 components and each row represents an eQTL. The first component provides the “SNP ID (Probe_Set)”, “Gene symbol”, and “Gene ID”: each eQTL is named by the SNP probe set. The gene symbol and Entrez gene ID of the gene where an eQTL was located are provided. The second component provides the “data availability” of the SNPs: “1” indicates that the data is available and “NA” indicates it is not available in the g-eQTL mapping. The third component provides the names of T-genes regulated by eQTL through a cis- or trans-regulatory mechanism according population. For each population, the first column records whether a cis-acting regulation occurred in an S-gene (“1” indicates a cis-acting relation was identified and “NA” indicates there was no cis-acting relation). The second column summarizes all the trans-acting T-genes regulated by an eQTL. Each T-gene is named by its gene symbol followed by an Entrez gene ID, and multiple T-genes are separated by commas. Because of the constraint of file size, only eQTL on chromosome 1 is provided in this Excel file. The results regarding eQTL on other chromosomes are accessible at the website (http://www.stat.sinica.edu.tw/hsinchou/genetics/eQTL/HapMapII.htm)  Click here for file

Paper: PMC4236814
